Source: Rummagene, which extracts columns of genes from supplementary tables. Genes are given as human symbols even where the study used another organism, and not in the table's order.

Genes (42): ADRM1 ATRAID BAX CISD1 DDI1 EIF3F EIF4E2 FIS1 GNB2 GRPEL1 HAND2 HMGB1 ISCU IVNS1ABP KCNMA1 KNTC1 LGALS3 LYAR MAP1LC3A MAPK3 MED9 MPC1 MYL12B NDUFV1 NOC3L NPTN PAX9 PDPN PLA2G1B POM121 PRDX4 PRSS8 RPL35A SCAND1 SDHA SEC11A SERPING1 ST3GAL2 TMEM147 UBP1 USP1 WNT11
Column: pnas.2322203121.sd15.xlsx-Sheet1-Unnamed_333

Genes (40): AEN ATP6V1A CALM3 CCT6B COMMD3 EEF1E1 FTL GTF2H5 KCNQ3 LAMTOR5 LGALS4 LSP1 MATN2 NADK NDUFA13 NDUFA7 NDUFV2 NDUFV3 OAT ONECUT2 PCDH8 PF4 PFN1 PLA2G6 PSENEN PSMD14 S100A6 SERBP1 SERPINH1 STAG3 SV2B TCAF1 TIPIN TRA2B TSEN34 UFD1 VASP VMP1 WT1 YPEL3
Column: pnas.2322203121.sd15.xlsx-Sheet1-Unnamed_334

Genes (41): AHSA1 ATP5F1B ATP5MK ATP5PB BUD31 CALR CDK16 COXFA4 EIF3I EIF3K EIF4A2 ESF1 GNB1 GTF2A2 KCNV1 LGALS8 MAX NCAPD2 NDUFS8 NRG2 PF4V1 PLAU PPP2R2A PPT1 PSMB1 RPL7A SERPINI1 SLC13A3 SLC3A2 SLC66A2 SRSF3 STAT4 SUSD6 TKT TMEM109 TMEM256 TSEN34 UBA52 VCP VIM ZIC1
Column: pnas.2322203121.sd15.xlsx-Sheet1-Unnamed_335

Genes (43): ARL6IP1 ATOX1 BCLAF1 CAPRIN2 CAPZA2 CD47 CHCHD10 CISD3 CPQ CXCL14 EEF1B2 EIF2S1 EIF3M ELOF1 ERICH2 GFUS HNRNPM HSPD1 ITGB1 KIF14 LDHB LGALS9 MCAM MPDU1 MRPS21 PDGFRA PLAUR PTMS RPL37A SEC61G SELENOH SERPINI2 SET SLC3A2 STK17B TPM2 TPM4 TPT1 VASH1 VASP VDAC2 VLDLR ZNF711
Column: pnas.2322203121.sd15.xlsx-Sheet1-Unnamed_336

Genes (41): ANKRD54 CARD19 CCT7 CEMIP CENPA CIAO2A DBNDD1 DHX38 EIF1 FLNA FLNB HES1 LMAN1 LSM6 MAGT1 MDK MEA1 MRPL13 MRPL54 NDUFB3 NDUFB6 NDUFS3 PHF21A PLD1 PRELID1 RAB2A RBM8A SDF2 SF3B5 SLC26A4 SLPI SPAG6 STK31 TMA7 TRA2B VAPA VDAC2 VGF VRK2 WDR89 ZBTB16
Column: pnas.2322203121.sd15.xlsx-Sheet1-Unnamed_337

Genes (40): ATP5F1D ATP5PO CAMKV CDC20 CIMAP1A CSNK2B DRAM2 EIF3I EIF4H ELAPOR1 ENO1 ESD GNA14 HIGD1A HNRNPA1 HSPA5 IDH3A IFI35 LMAN1L MERTK MRPL51 MTSS1 NDUFAB1 PENK PGAM1 PIK3CA PLEKHG5 PRKCD PTBP1 RPL15 RSRP1 SET SLC30A2 SLC38A2 SNRNP70 SOD2 SPAM1 STK35 THRAP3 WARS1
Column: pnas.2322203121.sd15.xlsx-Sheet1-Unnamed_338

Genes (37): AHSA1 BOLA3 BZW2 CCDC124 CHCHD1 CNIH1 DECR1 DMTF1 EIF1AX FEZ1 FUS HSP90AB1 JUP MBL2 METAP1 METAP2 MIEN1 NDUFA8 NUP37 PGM5 PIK3CB PLP2 PTGES3 RAP1B RBBP7 RPL36AL RPS15 RRP1 SLC30A3 SOCS2 SPCS2 ST14 STK38 TMEM40 WEE1 XK YWHAH
Column: pnas.2322203121.sd15.xlsx-Sheet1-Unnamed_339

Genes (40): ARHGAP11A BRK1 CASP8AP2 CCDC60 EIF3L EIF4E ELOVL6 ERCC1 GABARAPL1 GPD2 HSPA9 IMP3 JUN KIRREL3 LGMN MFN2 MRPL15 MUC13 NDUFA9 NDUFS2 NDUFS4 NDUFS8 PCBD2 PDE4DIP PGR PIK3CG PLXNA1 PPP1CA PRR13 RPS10 SDHB SELENOT SLC30A4 STPG2 SULF1 TRAPPC6A UBE2L3 UBE2R2 YY1 ZIC1
Column: pnas.2322203121.sd15.xlsx-Sheet1-Unnamed_340

Genes (35): ACO2 BTG2 CARHSP1 CDK1 DSCC1 FRMPD4 FTL GNG5 HM13 KL MALSU1 MIA3 MORF4L1 MUC15 MYL12B NDUFA3 NDUFB6 NUCLEOLIN PIK3R1 PITX1 PLXNA2 PPA1 PSMD1 SET SLC3A2 SOD1 SRI STEAP3 SULF2 SYCE2 TMEM60 TROAP YWHAH ZEB2 ZIC2
Column: pnas.2322203121.sd15.xlsx-Sheet1-Unnamed_341

Genes (39): ATP5PO CCER1 CD2AP CHAF1A COX6B1 EPS8L2 EXOSC7 GALK1 GNPTAB GSTP1 HEPH KLF4 MMP12 MUC2 MYL12B NDUFA10 NDUFB2 PAX8 PIK3R5 PITX2 PLXNA3 PNPO PSMB2 RBMXL1 RP9 RPL19 SF3B4 SKP1 SNRPA SNX5 SQSTM1 SSB SYCP2 TGM1 TIPIN TRAPPC4 ZEB2 ZFPL1 ZIC3
Column: pnas.2322203121.sd15.xlsx-Sheet1-Unnamed_342

Genes (38): ACAA2 AHSA1 CARHSP1 CBR1 CNBP COPS6 DNAJB6 EIF3E EPM2AIP1 FUNDC2 HIGD2A IFITM2 ITGB1BP1 KCNAB1 KY MGST2 MMRN1 MRPL18 MUC20 NDUFA5 NMT2 PIK3R6 PITX3 PLXNA4 PON2 RHOB RPL5 SERINC1 SRSF7 SV2B SYK TGM2 TIMM17A TMED9 TMEM9B TRA2A VDAC1 ZNF7
Column: pnas.2322203121.sd15.xlsx-Sheet1-Unnamed_343

Genes (37): ANAPC11 ATP6V1G1 AVPI1 B9D1 BCAS2 EDF1 GABARAPL1 GRHPR HNRNPAB ICE2 IMPDH2 LBX1 MAFB MOCS2 MORF4L2 MSTN NDUFS6 NR4A3 NUSAP1 PCBP1 PHB2 PKM PKP1 PLGRKT PLXNB1 PUF60 RBBP7 RER1 SMC4 SMG7 SNU13 SRSF11 SYT9 TGM3 YIPF1 ZNF12 ZNF174
Column: pnas.2322203121.sd15.xlsx-Sheet1-Unnamed_344

Genes (39): ACADM ALX1 ATP5F1A EIF4A3 EMC2 FUS GFUS HINT2 HS3ST3B1 IL18BP LGALS3 LIN28A MCRIP1 ME1 MED12 MORF4L2 MRPS15 MSX2 MUC5AC NDUFA9 OCIAD1 PDK3 PLAT PLEC PLXNB2 PSMA3 PSMD6 R3HDM4 RAN SET SMDT1 STIP1 TACO1 TGM4 TMEM53 TXNL1 UAP1 ZNF185 ZNF35
Column: pnas.2322203121.sd15.xlsx-Sheet1-Unnamed_345

Genes (39): ACOT7 AK3 ATP5F1C ATXN7L3B CDKN3 CNBP CRELD2 CRYAB CYCS DPF3 EIF3G EXOSC7 EZR FARSB FSCN1 H2AJ IER3IP1 LGR5 MTOR MUC5B NAALAD2 NANOG NDUFA11 NEDD4 PBDC1 PLAU PLS3 PLXNB3 PREP PSENEN PTPRU RPS19 SNUPN SSNA1 TAF4B TGM5 TMEM176B ZNF202 ZNF85
Column: pnas.2322203121.sd15.xlsx-Sheet1-Unnamed_346

Genes (37): ACOT8 ADK ATP5PO BTG2 CTSA ERH FAM170B FEM1B FOSL1 GFUS GNG12 GRPEL1 GSR HARS1 JADE1 KRTCAP2 LHX2 LRRC59 MRPL42 MTPN MUC6 NDUFA8 NUCLEOLIN OLIG2 PLAUR PLXNA2 PLXNC1 PTTG1IP SKIC8 SNX12 ST8SIA2 TAF8 TGM6 UBE2C UQCR11 ZNF134 ZNF217
Column: pnas.2322203121.sd15.xlsx-Sheet1-Unnamed_347

Genes (36): ABCF2 ANAPC11 ANAPC5 ARL4A ATP5F1A CNIH4 COX14 DNAJB9 EOMES GMDS HMGCS1 IRX5 LETM1 LHX4 MGST3 MRFAP1 MRPL30 MTR NAA15 OCIAD1 OVGP1 PAK1IP1 PFDN1 PLCG2 PLXND1 PMP22 POMP PTTG1IP PUF60 SSR3 TAGAP TBCB TGM7 VDAC2 ZNF136 ZNF226
Column: pnas.2322203121.sd15.xlsx-Sheet1-Unnamed_348

Genes (37): BLOC1S6 CFDP1 DNAJC15 DPP3 ECHS1 EIF1AX EIF3E ERRFI1 G3BP1 GLRX5 IMMP1L LAMTOR1 LHX5 MRPL12 MRPS11 MTX2 MUSTN1 MYO19 NDUFA12 PARM1 PIP5K1B POLE POU4F2 PSMD12 SDHAF4 SPON1 SRA1 TARS2 TCN2 THOC7 TIMP1 TRAM1 TSLIG3C TUBA1C TYMS ZNF112 ZNF142
Column: pnas.2322203121.sd15.xlsx-Sheet1-Unnamed_349

Genes (35): ACP1 ADSL ASAH1 CAPZB CETN3 CHRNE CIB1 CTSD DYNLRB1 EBI3 ERGIC1 HOXB13 HUWE1 LHX6 MAP3K12 MYF6 PDAP1 PGLS PLEK PLXDC1 POMC POU4F3 PSMA5 PSMC1 PUS1 RTN4 SNU13 SOX14 TBC1D25 TIMP2 TRIM25 UBE2B UBE2C UQCR10 VAMP8
Column: pnas.2322203121.sd15.xlsx-Sheet1-Unnamed_350

Genes (37): BARX2 CCT5 CDK1 DENR FUOM G3BP1 GNAI3 GPC6 H1-2 HIGD1A IVNS1ABP JUN LHX8 MAB21L2 MRPL20 MRPL54 MYH10 NDUFS8 NDUFV3 NSMCE2 PIGQ PLG PLXDC2 POM121L12 POU3F1 PPAN PPBP RALA SPAG7 SUMO3 TAX1BP1 TBX4 TIMP3 TMEM177 TXNDC9 USP7 ZNF174
Column: pnas.2322203121.sd15.xlsx-Sheet1-Unnamed_351

Genes (35): ACTR1A AKR1A1 ATP5F1E BAG6 CCT6A CCT7 CSNK2B DCTN3 ELP2 FAM162A FUCA1 IDH3B LAMP1 LMX1B MYH9 NOL7 NUDCD2 PAFAH1B3 PATJ PIR PLSCR1 PLXNA1 POU3F4 PREX1 PSMD13 RASL10A SLC38A1 TCFL5 TIMP4 TPD52L2 TPRG1L UBE2A VDAC3 ZC3H15 ZKSCAN8
Column: pnas.2322203121.sd15.xlsx-Sheet1-Unnamed_352

Genes (36): ADI1 CCNL1 COX7A2L DMRT2 DNAJA1 DRAM2 ECI1 EIF4A3 EIF5A G3BP1 HNRNPA1 KAT6A LGR5 MRPS14 MYL12A NME5 PHB2 PLAAT3 PLIN3 PLXNA2 POLR2I POSTN POU4F1 PRKCD PSMC3 PUF60 RBBP7 SLC35B1 SSRP1 SYNGR1 TFRC TLL1 TMEM132E TMX1 XPNPEP1 ZNF225
Column: pnas.2322203121.sd15.xlsx-Sheet1-Unnamed_353

Genes (36): ATP5F1A AUH BCAS2 DPY30 DSTN ECH1 FMC1 LBX1 LRRC17 MCM7 MLLT10 MRPL44 MYL9 PLXNA3 POLR2L POU4F2 PPARA PRKCQ PSMD6 PTP4A1 PTPA PTTG1IP RAB10 RCC1L RGS20 RPL28 SAXO4 SC5D SIVA1 SNRPD2 SUGP2 TBCB TDRD12 TLL2 UBE2D3 YIF1A
Column: pnas.2322203121.sd15.xlsx-Sheet1-Unnamed_354

Genes (37): ABHD11 ADH5 ATP6V1B2 ATXN10 CDT1 COPS4 CSDE1 DCAF7 DCTN6 DDX39A EIF3G FARSB FXR1 LAYN LSM6 MRPL21 MYOD1 NEDD4 PLXNA4 POLR2C POU4F3 PPARD PROK2 PTOV1 S100A13 SKP1 SNX5 SPAG4 TBR1 TDRD5 TIMM9 TMEM11 TMPRSS15 TTC38 TXN2 UNC5C VMA21
Column: pnas.2322203121.sd15.xlsx-Sheet1-Unnamed_355

Genes (35): ACP1 ADH5 AMH ANP32A ARPC2 BUD31 BZW2 CALM3 CHRD COX7A2L DAP3 DLST EDF1 FDPS HPRT1 MRPS31 MYOF PLXNB1 POLR2F PRCP PRKCE PSMB4 PTAFR PTS RSL1D1 SIVA1 SIX2 SLC17A2 SPRY4 SRSF2 TAF10 TERF1 TMBIM4 TMED10 TMEM33
Column: pnas.2322203121.sd15.xlsx-Sheet1-Unnamed_356

Genes (33): ABCD3 ANGPT1 DAZAP1 DDX3X DNAJA2 FHL2 FZD5 GLUL GPX4 HIGD2A HNRNPD ID2 MCM5 MCM7 MYOG NOL4 PAICS PLXNB2 PRDX4 PRKACA PRKCH PSMD6 PTK2 RIDA SCPEP1 SLC27A2 SLC7A5 SPR TCF7L1 TET1 TKT TRIM22 UBXN1
Column: pnas.2322203121.sd15.xlsx-Sheet1-Unnamed_357

Genes (37): ANAPC11 ANGPT2 ATP6V1G1 BCL2L12 CORO1B DDIT4 EIF1AX EIF6 HIGD1A HMG20A MANF MKKS MRPS7 NAA38 NACA NDUFA5 NDUFA9 NDUFB8 NDUFS8 NOL7 PDZK1IP1 PLXNB3 POLE4 PPP1R15A PRKACB PRKG1 PSMA1 PSMB5 PSMD4 PTPRA RBBP4 RPS4X SAXO2 STAG1 TEX10 TRADD VAX1
Column: pnas.2322203121.sd15.xlsx-Sheet1-Unnamed_358

Genes (35): ANGPT4 ATP5F1E ATRAID AURKAIP1 CACYBP COMMD3 FRG1 HNRNPAB HRK HSPD1 KHDRBS1 MAPK4 MPP1 MRPL50 MRPS12 MT-ND3 NAIP NBPF11 NDUFA6 NDUFC2 PICALM PLXNC1 POLR1D PRKACG PTPRJ RHOA RIPK3 RRP15 SLC39A7 TEX14 TIMM23 TRAIP UFC1 USP44 YPEL3
Column: pnas.2322203121.sd15.xlsx-Sheet1-Unnamed_359

Genes (35): ABCA7 ABCD3 ANGPTL1 ATP5ME AXIN2 DBI DYNLL1 EPM2A ETF1 GGNBP2 GINS4 JKAMP MAP2K2 MAPK11 MESD NAXD NDNF NDUFA11 OST4 PABPC1L2A PIN1 PLXND1 PRKAR1A PSMA4 PTGES3 PTPRM RPL9 SEC61G STMN2 TFAP2C TMED4 TNFRSF11A TOR1AIP2 TSG101 VAT1
Column: pnas.2322203121.sd15.xlsx-Sheet1-Unnamed_360

Genes (35): AIMP2 ANGPTL2 ATP2A2 CALU CBLC CDC37 CDC7 CDK1 CHCHD7 COA3 CREM CWC15 DDX17 EIF3E EIF3K GALR2 HMG20B HMGCL HPS3 HSPD1 HTRA1 MLF2 MRPL4 NEFH PDHA1 PRKAR1B PTPRO PTPRT RPRML SAP18 SAR1B SELENOW SNX5 TFPI U2AF1
Column: pnas.2322203121.sd15.xlsx-Sheet1-Unnamed_361

Genes (35): ADAM2 AK3 ANGPTL3 CACNA1G CAV2 CDC45 CISD1 COX8A DNAJB1 EIF4A3 EIF5 EIF5B FZD10 GAA GHITM KDELR1 MAK16 MRPL14 MRTO4 MXRA8 NEBL NECTIN1 NEFL PARK7 PGLS PRKAR2A PYY QDPR RPL29 SDF4 SEC61A1 THEMIS TUBB4B UBXN8 UCHL3
Column: pnas.2322203121.sd15.xlsx-Sheet1-Unnamed_362

Genes (35): ANGPTL4 ANP32B ATP5MC1 CLK1 COPS2 DPY30 DYNC1I2 EOMES FAM187B FBL GLRA3 IKZF3 MCU MRPL12 MYDGF NDC80 NDUFA11 NDUFAB1 NDUFB4 NF1 NHP2 PCNA PHOX2B PRKAR2B PTGDR RAB13 RPL11 SLC7A3 SMDT1 SNRPF SRP14 STOML2 TIGAR TXN XBP1
Column: pnas.2322203121.sd15.xlsx-Sheet1-Unnamed_363

Genes (37): ANGPTL6 ARF5 ARFGEF1 ATG3 BAIAP2 BUD31 CCDC107 CCDC6 CDK5R2 CHMP5 CYCS DCAKD ELOF1 FZD7 ID1 M6PR MPST MRPS26 MTHFD2 NFE2 NFU1 NOP56 PIN1 POR PPM1E PRKCA PTGER2 RAC1 REG3G RNASEH2C SLC38A12 SOX4 ST13 TSN TUFM UBL5 ZSCAN10
Column: pnas.2322203121.sd15.xlsx-Sheet1-Unnamed_364

Genes (36): ANGEL2 ANGPTL7 ATF3 CDCA8 CHCHD2 CUL5 DUOXA2 EIF3M FTSJ3 FZD8 GNG5 GRPEL1 IDH3G NDUFB6 NDUFS8 NGFR P4HB PAICS POLR3G PRKCB PSMC4 PSMG4 PTGER3 RAC2 REG4 SKP1 SLC25A3 SLC25A39 SLC44A2 TACC3 TMEM209 TRMT1 TRPA1 UBXN1 VASH1 YWHAE
Column: pnas.2322203121.sd15.xlsx-Sheet1-Unnamed_365

Genes (36): ACO2 AHSA1 AIMP1 AREG ARPC3 CHMP2A COIL COMT GHITM GNG5 H2AC18 HAP1 HMGB1 KIFC2 MLF2 NDUFC1 NDUFS7 NINJ1 NT5C3A PDIA4 PRKCD PSMB1 PSMC5 PTGER4 RAB10 RALA SDC1 SEC13 SLC25A3 SLC35D4 SLITRK3 SRI SYNCRIP TRIM16 U2AF1 UBE2B
Column: pnas.2322203121.sd15.xlsx-Sheet1-Unnamed_366

Genes (35): AMZ2 ANP32B ARTN CH25H CNOT7 DEK DKK1 DNAJC15 ELL H4C3 LSM4 MRPL34 NINJ1 NINJ2 NIPSNAP3B PDLIM1 PDPN POLR2J PPA1 PRKCE PSMD1 PSMD4 PTGFR PYCR3 RABAC1 RALBP1 RBM8A RNF114 RPL36AL RPS10 SDC2 SRP19 TMEM63A TPM3 VAMP8
Column: pnas.2322203121.sd15.xlsx-Sheet1-Unnamed_367

Genes (36): ACADS APEX1 BDNF CAV2 CCT5 DPF1 EIF3D ERN2 FADS1 HJURP INA LEFTY1 MALSU1 NDUFB9 NLRP6 NT5C NUDT14 PAIP2 PGP PRKCG PRPF19 PSMA5 PTHLH RANBP9 RPL36AL SDC3 SDC4 SNRPD2 SORCS3 SPATA1 SSB SSR4 TMEM258 TNK2 TTF2 VAMP8
Column: pnas.2322203121.sd15.xlsx-Sheet1-Unnamed_368

Genes (35): ALDH2 BCAS2 BIRC5 BMP10 CAPZA3 CHMP4B DDX39A DGCR6 DMKN ECH1 EIF3G EXOC5 FBL FYRD1 MLF2 NDUFB7 NDUFS6 NDUFS8 NMNAT1 PDZD2 PHB1 PPFIBP1 PRKCH PTTG1 PXMP2 RARRES2 RPS16 RPS19BP1 SDC4 SDHD SLC6A5 SYNGR2 TPK1 USP16 WDR18
Column: pnas.2322203121.sd15.xlsx-Sheet1-Unnamed_369

Genes (35): ABCE1 ATP6V0B BMP15 CCDC70 COLGALT2 COX7A2 DGKI EGLN3 ETHE1 G3BP1 GNS HINT1 IGF2BP3 LYPLA1 LZTR1 MRPL51 NMNAT3 NOL7 NOP10 PARG PRKCQ RARRES1 RELN RNPEP RPL35A RRAGA RSL1D1 SEC11A SEMA3A SKP1 SMC4 SPAG5 TIMM23 TRAK1 TYMS
Column: pnas.2322203121.sd15.xlsx-Sheet1-Unnamed_370

Genes (36): ANKRD18B AP3B1 ASTN2 ATP6V0E1 BMP2 CDCA5 DCTN3 DSG2 ETFA GNA13 GTF2A2 IVNS1ABP METTL26 MICOS10 MRPL42 NDUFS1 NOG ODF4 PCNA PIN1 POLR2L PRMT1 PROC PSMD13 PSMD8 PUDP RASGRF1 REPS2 RHOA RNASEH2C SEC11A SEMA3B SRSF7 TAF1D TRIM6 TXNL1
Column: pnas.2322203121.sd15.xlsx-Sheet1-Unnamed_371

Genes (36): ADGRL3 ATP5PF BMP3 CACYBP CCDC107 CDC14B COPS8 COXFA4L2 DHRS1 EEF1D EXOSC1 FKBP2 HADH MAFF MAL2 MRPL20 MRPS14 MRPS16 NDUFS4 NOG NOL3 OGA PAICS PRKAB1 PROCR PSMB2 RAD51AP1 RASGRF2 RHOG RNASEH2A SEMA3C SLC3A2 TMEM205 TTC21A USP11 VCF1
Column: pnas.2322203121.sd15.xlsx-Sheet1-Unnamed_372

Genes (37): ATP5MK BMP4 BSG COX6A1 CST8 CTCF H2AJ HAT1 HSPD1 KCNH3 KDM5C KHSRP MPST MRPL4 MSC NDUFB5 NDUFS2 NDUFS5 NOTCH1 POLE4 PPP1CB PROS1 PSMA1 PSMC6 RBBP7 RBBP9 RNASE2 RPL13A SEMA3D SKP1 SNRNP27 TENT5B THOC7 TMEM88 TRA2B TXLNG WDR36
Column: pnas.2322203121.sd15.xlsx-Sheet1-Unnamed_373

Genes (36): ADGRL3 ARK2C BMP5 CORO1B CRLF1 DCTN6 EIF6 GNS IK KLF7 LSM2 MRPL14 NDUFB3 NOP10 NOTCH2 OGDH OTP PROZ PSMD14 RAD23B RBP4 RHOC RPL10A RPL22 SCGB3A2 SDCCAG8 SEMA3E SMC1A SMDT1 SORL1 SUCLA2 SYS1 TAX1BP1 TEKT3 UBQLN1 UBR5
Column: pnas.2322203121.sd15.xlsx-Sheet1-Unnamed_374

Genes (31): AAMP ARL6IP1 BAX BLTP3A BMP6 CCNA2 ECI1 EIF2S1 ESD EXOSC5 GPR50 GSR GUK1 HEY1 LARGE2 LPL NAP1L1 PLPBP PLPP1 PRNP PRTN3 PSMB2 RBBP7 RGS10 RHEB ROBO1 SEMA3F SSR2 TMEM187 UBE2E1 YWHAE
Column: pnas.2322203121.sd15.xlsx-Sheet1-Unnamed_375

Genes (31): BMP7 DDAH1 EIF3D GTF2H5 KLF4 LAGE3 LRCH2 MOCS2 MRPL33 MRPS15 MRPS24 NDUFAB1 NDUFB11 NMU NRG1 PIN4 POLD3 POLE3 PTK7 RASSF7 RIDA RIIAD1 ROBO2 RORB SCP2 SEMA3G SOD1 TMA7 TRAPPC6A UNG UQCR11
Column: pnas.2322203121.sd15.xlsx-Sheet1-Unnamed_376

Genes (35): ADK AP4B1 ATP5PO BMP8A CCNB1 CIAPIN1 CITED2 COPS8 COX7A2 EIF3F FAM3C GADD45G H4C9 LRFN5 LSM8 LTA4H MRPL13 MRPL28 MRPS21 NRP1 PAPOLA PIN1 POLE3 PTPN11 RAB11B RAB5C ROBO3 RXRG SEMA4A SLIT2 TEKT4 TMEFF2 USP28 XBP1 ZMAT5
Column: pnas.2322203121.sd15.xlsx-Sheet1-Unnamed_377

Genes (34): ACOX3 ACTR10 ANAPC11 ATF4 BRINP2 CHMP2A DDOST EIF2S1 FLRT2 FUCA1 GOT2 HINT3 IDH3A LHX2 LRP2 MAGED1 MAGED2 MIF NDUFB2 NTRK1 PEA15 POLQ POLR2E PSMB5 PTPN12 RPS19 RRM2 RYR3 SEC13 SEMA4B SOD2 SPATC1L SRSF2 USP7
Column: pnas.2322203121.sd15.xlsx-Sheet1-Unnamed_378

Genes (33): ADH5 ARL5B B3GALT4 BRINP3 CDK1 CNIH4 CRELD1 DHFR GOLPH3 H2AC13 KIF2B KL LMNA LRRTM1 MCUB MORF4L1 MTPN NDUFB4 NDUFS4 NTRK3 PTPN6 RPLP1 RPS6KA5 SCN4B SEMA4C SMC4 SMPDL3A SNAPIN SSNA1 STAG3 TIPIN USPL1 VBP1
Column: pnas.2322203121.sd15.xlsx-Sheet1-Unnamed_379

Genes (37): AK2 APEX1 ATP6V0D1 BTC COX8A CYBA DAD1 DDX39B FKBP4 GBF1 H2AC15 IFT172 LTBP2 MAP3K2 MRPL41 MSL3 MT-ND3 NAA10 NDUFA9 NDUFB7 NTN1 NTS PRKAB1 PSMC3 PSMC4 PTBP1 RAB27A RSL1D1 RYK SAP18 SCNN1G SEMA4D TMEM59L TUBB2B USE1 UTP14A YIF1B
Column: pnas.2322203121.sd15.xlsx-Sheet1-Unnamed_380

Genes (33): ATP5MF BTF3 C1QTNF9 CKMT1A CLP1 ECEL1 FMC1 H2AC14 HSD17B12 KDM5B LSM7 LTK MPZL1 MRPL12 MRPL57 MT-ND4 NDUFS2 ODAM PABPC4 PINK1 PSMA3 RAB5A RBM4B RIPK1 RPL10 S100A12 SCP2 SEMA4F TANGO2 TMEM258 U2AF1 VAX2 VCP
Column: pnas.2322203121.sd15.xlsx-Sheet1-Unnamed_381

Genes (30): ABTB2 ACTL9 ATP5PB BAK1 CBLN1 CDS2 CISD1 CLPP COPS5 EPN1 ERH H2AC6 HAND2 LANCL1 LYSMD2 MAPRE2 NASP NDUFB2 OPRM1 PCOLCE RAC1 S100A8 SCTR SEMA4G SYTL2 TM2D2 TMEM147 TOB2 TP53 VRK1
Column: pnas.2322203121.sd15.xlsx-Sheet1-Unnamed_382

Genes (33): BRK1 CBLN2 COX5A EIF3C ERGIC3 H2AC17 HIKESHI IMPDH2 KIF2C MAB21L1 MANF MRPL23 MRPL28 MRPL52 MTMR1 NDUFS6 ONECUT2 P2RX1 PARM1 PLK2 RAC2 RNF7 RPS10 S100A9 SDC2 SEMA5A SLFNL1 TXN UQCR11 UTP11 VDAC2 VPS29 VSIR
Column: pnas.2322203121.sd15.xlsx-Sheet1-Unnamed_383

Genes (32): ADAM32 CBLN3 CCDC34 CHRDL2 DNAJC9 FCF1 FERMT2 FUOM H2AC18 HIGD2A HNRNPAB LAS1L MAB21L2 MPDZ NDUFB3 NPM3 NRG2 P2RX2 PA2G4 PLIN3 PRKAR1A PSMD6 RAD51B RBPMS S1PR1 SECTM1 SEMA5B SRSF10 UCHL3 WASHC3 WDR62 YIPF1
Column: pnas.2322203121.sd15.xlsx-Sheet1-Unnamed_384

Genes (32): AHSA1 ATP6V1E1 CBLN4 CDCA8 CXCL14 DBNL EEF1A1 EEF1D ELOC FKBP2 HNRNPF IVNS1ABP LIN7A MAFB NAA10 NDUFA5 NDUFA7 OLFML2B P2RX3 RAD51C RALY RPS25 SAA1 SEMA6A SFRP1 SMPDL3A TRIM24 TXNRD1 UBE2B UBE2C WDR89 YIF1A
Column: pnas.2322203121.sd15.xlsx-Sheet1-Unnamed_385

Genes (33): CCBE1 CKS2 COX5B COX7C DIABLO DIDO1 DPM1 EEF1D FUCA2 H2BC15 HADHA MAL MCM6 ME3 MRPL34 NDUFC2 P2RX4 PRDX1 PSMC3 RAF1 RNF181 SAA2 SEMA6B SFRP5 SGF29 SLC26A2 SPAG6 TAF1D TUFM TXN2 XPO5 ZFAND5 ZMAT2
Column: pnas.2322203121.sd15.xlsx-Sheet1-Unnamed_386

Genes (35): ADPRH ANAPC11 AP2S1 BRD8 CCL1 CHMP4B EGFL6 EIF1B GADD45GIP1 GDA H2BC14 HESX1 HNRNPUL1 IVNS1ABP LAP3 M6PR MAEA MAPK4 NDUFA6 NDUFA7 NHERF1 P2RX5 POLR1D PSMB2 RAP2B SAA4 SEMA6C SHH SNAPC5 SRSF5 STIP1 TUBB4B TXNDC2 USP5 YWHAG
Column: pnas.2322203121.sd15.xlsx-Sheet1-Unnamed_387

Genes (32): ACADVL ALKBH1 ARPP19 CAPNS1 CCL11 CFDP1 CNN3 COX5A DNLZ EIF3G EMG1 GNA14 HADHA HAT1 IFI27 ISYNA1 MAN1A2 MAPT MRPL17 MTCH2 NDUFS7 NKX2-8 P2RX6 PAICS PWP1 RCOR1 SBDS SEMA6D SF3A3 SHOX THOC3 ZBED5
Column: pnas.2322203121.sd15.xlsx-Sheet1-Unnamed_388

Genes (31): CCL2 DIABLO EIF1 FBXO3 FEZ1 FICD FKBP4 G3BP1 GADD45GIP1 HSPD1 IDH3A MCOLN3 MPV17L2 MRPL51 NDUFA6 OXCT1 P2RX7 PLP2 PSMB7 RHOA RNPS1 RPL22 SCG2 SEMA7A SHOX2 SRPRB TMEM234 TONSL TSC22D1 UBL4A ZBTB9
Column: pnas.2322203121.sd15.xlsx-Sheet1-Unnamed_389

Genes (34): AP3M2 ATOX1 ATP5ME ATP6V1G1 BTF3 CCL17 CDC123 CLTB EBP EIF1AX FEZ2 FKBP4 H2BC9 IL1RAPL2 MAPRE1 MESP1 NDUFB11 NDUFB7 NR4A1 NUDT4 P2RY1 PDE4DIP RHOB SAR1B SCN1B SDHD SEC22B SF3B5 SFTPA1 SRSF3 ST3GAL1 TEX35 TUBB4B ZC3H10
Column: pnas.2322203121.sd15.xlsx-Sheet1-Unnamed_390

Genes (32): AKR1A1 CCN1 CDC16 COPS6 DDA1 EIF4A2 FGF20 FRMPD4 FZD10 GTF2I KLF9 LYPLA1 METRNL MRPL20 MRPS12 NSRP1 P2RY12 PFDN6 PFN4 RHOC SCRIB SDHB SFTPB SIVA1 SQSTM1 ST8SIA1 SUGT1 SURF4 TOMM34 TONSL UBA2 ZC3HAV1
Column: pnas.2322203121.sd15.xlsx-Sheet1-Unnamed_391

Genes (29): ANXA2 ATP6AP2 ATP6V1E1 CCDC107 CCT6A CFDP1 DDX18 EMG1 GPAT3 HSD17B4 KIF2C LHX6 MRPL54 MRPS16 MRPS17 MRPS24 NSFL1C P2RY2 RHOG RNF24 SEMA3A SEMA4A SFTPC SIM2 SKIC8 UBXN6 UQCR11 ZCWPW1 ZEB2
Column: pnas.2322203121.sd15.xlsx-Sheet1-Unnamed_392

Genes (32): AP1S2 ARL6IP5 ATP6V1F CARMIL2 CCL20 CCT3 CNNM1 COA3 DNAJC19 DUSP12 EIF3C EIF3I EWSR1 FAM81A GLRX3 H2BC21 KLHL10 LSM7 MRPL17 NDUFB5 NIPSNAP3B PABPC4 RAP1A RNH1 SAMM50 SEMA3B SFTPD SIX1 SV2B YIPF1 YWHAQ ZPBP
Column: pnas.2322203121.sd15.xlsx-Sheet1-Unnamed_393

Genes (31): A2M AKR1A1 CBX3 COTL1 DRG1 EIF4A3 FLNB H4C2 JUN KCNV1 MAFB MRPL52 MRPS14 NASP NDUFA13 NDUFA3 NT5C1B PAK1 PDLIM1 PHB1 PHF5A PLOD3 RPL10A S100A8 SEMA3C SIX3 SPAG9 SRSF6 TSG101 UBE2C UQCR11
Column: pnas.2322203121.sd15.xlsx-Sheet1-Unnamed_394

Genes (31): ACO2 ADAM10 ATP5MC3 AVPI1 BSG CAPNS1 CCL22 CYB5B FOXD3 H4C13 HNRNPA2B1 HS3ST3B1 MRPL17 MRPS16 NFS1 OIP5 PABPC4 PAPSS2 PFDN1 PSENEN RBBP7 RPS6 RSPO2 SAA1 SEMA3D SH3RF2 SLC1A2 TIMM10B TOPBP1 VDAC1 WDR46
Column: pnas.2322203121.sd15.xlsx-Sheet1-Unnamed_395

Genes (31): ADAM11 ATP1A1 CCDC124 CCL24 COPS4 DNAJB4 DNAJC19 EIF3D FOXB1 GTF2H5 IER3IP1 MDP1 MPC2 MRPL55 MRPL57 MSMO1 MT-ND5 MTF2 NDUFV2 PAFAH1B1 PAPSS2 PATE4 PHF5A PLA2G6 PTPRU SCARB1 SEMA3E SLC1A4 SSB UBE2N ZFP82
Column: pnas.2322203121.sd15.xlsx-Sheet1-Unnamed_396

Genes (34): ADAM12 ADGRL1 ATXN10 CCL25 CLDN6 CYC1 DENND2D DKK2 EEF1D GNG12 KATNA1 MCM5 MLLT3 MORN3 NDUFB4 NDUFB5 PAWR PFDN6 PTGES3 PTTG1 QDPR RASGRP1 SAP18 SCNN1B SEMA3F SLC25A11 SLC5A5 TMEM208 TOMM40 TRA2A TRMT112 TUSC3 UQCR10 ZIC3
Column: pnas.2322203121.sd15.xlsx-Sheet1-Unnamed_397

Genes (28): ADAM15 ATP5MK CIT DKK1 GHITM IFT22 LRPAP1 MAGT1 MSC NDUFS4 NSMCE1 OLIG2 PAX6 PCDH17 PKMYT1 PPP1R2 PSMB2 PSMC6 RBX1 RNF181 RPL27A SCRIB SEMA3G SLC6A1 TAGLN2 TBPL1 TMEM59 ZMYM1
Column: pnas.2322203121.sd15.xlsx-Sheet1-Unnamed_398

Genes (34): ADAM17 ART3 BHLHE22 CCL28 COX4I1 COX7A2 DNAJB1 DPCD EDF1 ETFA IRX5 MAST1 MRPL50 MSX1 PAX7 PSMB5 PSMC2 PSMD12 RCN1 RPL22L1 SCUBE1 SEMA4A SH3GLB1 SLC6A2 SUGT1 TOMM22 UBE2D1 UBE2L3 USE1 USP10 UXT VDAC1 ZNFX1 ZWINT
Column: pnas.2322203121.sd15.xlsx-Sheet1-Unnamed_399

Genes (31): ACIN1 ADAM18 ATP5PF CCL3 CDC37 CDC42EP1 CKS2 EEA1 H2AZ1 MRPL33 MRPS18C MSRB1 MT1A NDUFC1 PDCD10 PIN4 PSMA6 RPL28 RPS27A RPS29 RPS6KA6 SDC1 SEC22C SEMA4B SLC6A3 SPCS1 SPON1 UBE2D3 VARS1 VDAC1 ZSCAN10
Column: pnas.2322203121.sd15.xlsx-Sheet1-Unnamed_400

Genes (29): ADAM19 AP1S1 BEX4 CCL4 CDK1 CENPA CHCHD1 CHCHD3 CIAO2A ENY2 FUS GOT2 HADHA HOXB13 MRPL15 MT1B NEMF PDGFA PPM1G PWP1 SAE1 SDC2 SEMA4C SLC6A11 SPAG6 SRSF6 STX7 UBE2A ZSWIM7
Column: pnas.2322203121.sd15.xlsx-Sheet1-Unnamed_401

Genes (30): ACAT1 ACTG1 ADAM2 AP2S1 ARHGDIA BRIX1 CARD19 CCL5 CCT4 CFAP36 EXPH5 MAB21L2 MRPL3 MT1H NDUFB4 NECTIN2 NUDC NUDT4 PDGFB POLR2J PPA1 PSMA3 SDC4 SEMA4D SLC8A3 SNW1 STXBP6 TMSB10 TSN ZYG11A
Column: pnas.2322203121.sd15.xlsx-Sheet1-Unnamed_402

Genes (31): ADAM20 BUB3 CALR CFC1 CHEK2 CNIH1 COPS3 COX7B CTNNA1 HACD2 MRPS27 MT1M NDUFA5 NDUFB10 NPM3 OXCT1 PDCD6 PDGFC PIGT POLR2J PSMD2 RAD54L RASL10A RSL1D1 SELENON SEMA4F SLC9A2 SNRPF TMOD2 TXN2 VTI1B
Column: pnas.2322203121.sd15.xlsx-Sheet1-Unnamed_403

Genes (30): ADAM21 AKAP13 CCT8 CHRD CLTB COPS5 COXFA4 DMRT2 DSTN GNPAT LARGE1 LRRC59 LSM5 METAP2 MRPL30 OLA1 PAICS PDGFD PFDN1 PHF8 RPL22 RPL7A SEMA4G SERPINA1 SLC25A17 SLC25A39 SLC2A5 SLC9A3 TBX21 TXNL4A
Column: pnas.2322203121.sd15.xlsx-Sheet1-Unnamed_404

Genes (31): ADAM22 ATP5PB BUB3 CBX3 CHCHD7 CHRDL1 DCTN2 ENO1 FANCL LBX1 LKAAEAR1 MRPL17 MRPS6 MYF6 NCBP2 NCDN NDUFA12 NDUFB11 NUDT18 PDGFRA PEBP1 PPP1CA RAX RPL27A RPS2 SEMA5A SERPINA10 SLC18A3 SNRPA1 SPAG7 VAPB
Column: pnas.2322203121.sd15.xlsx-Sheet1-Unnamed_405

Genes (30): ADAM23 CHRDL2 COX20 DCUN1D1 EIF2S2 ETF1 GPX4 LAMTOR2 LLPH MPC2 MPP1 MYO5B NDUFA12 NOLC1 PDGFRB PPIB RAB2A RANBP3 RHOBTB3 RPL39 SEMA5B SERPINA5 SLCO2A1 SMAP1 SNX3 STARD5 TBR1 TM9SF3 TPM4 VSX1
Column: pnas.2322203121.sd15.xlsx-Sheet1-Unnamed_406

Genes (31): ADAM28 BOLA1 CLCF1 CYB5R3 DDRGK1 DIS3 DNAJB1 EIF3M EIF4H LRAT MTX2 MYBBP1A MYOD1 NDUFAF3 NDUFC1 PDIA6 PDPK1 PSMA6 PSMC3 RBMS1 RFK SEMA6A SERPINB2 SF3B6 SIX2 SKP1 SLC43A1 SLIT1 TOMM40 WRAP73 ZCCHC14
Column: pnas.2322203121.sd15.xlsx-Sheet1-Unnamed_407

Genes (31): ACAA2 ADAM29 AZIN1 BTBD3 CHL1 CNTF COMMD4 COXFA4 DUOX2 KANK1 LAMP2 MAGOH MBNL1 MRPL30 NAA50 NAGS NAXE NDUFA13 PDPN PEX3 PGD PGK1 PNMA1 PTBP1 RAI2 RPL36AL RRP1 SEMA6B SERPINC1 SOX1 TUBA1C
Column: pnas.2322203121.sd15.xlsx-Sheet1-Unnamed_408

Genes (30): ADAM30 ARPC5 ATP5PD ATP6V1G1 CABYR COMMD4 COX6A1 CRHBP FAM168A FAN1 GADD45G GLO1 HMGCS1 ITM2C MCM3 MSC NAV2 NDUFC2 NDUFV1 NEUROG3 NHP2 PARG PDX1 PSMC5 SEMA6C SERPIND1 SOX3 SSRP1 STARD3NL SYNGR2
Column: pnas.2322203121.sd15.xlsx-Sheet1-Unnamed_409

Genes (28): ACOX1 ADAM32 ATXN10 COX14 COX17 CRLF1 DHRS3 KCNK4 LYZL1 MRPL40 MRPS21 NCAM1 NDUFA11 NDUFAB1 NDUFB4 PF4 PSMD1 RRS1 SAMM50 SEMA6D SEPHS1 SERPINE2 SF3B6 SLC27A2 SNRNP70 SOX9 TSEN34 YBX3
Column: pnas.2322203121.sd15.xlsx-Sheet1-Unnamed_410

Genes (31): ADAM33 ATP5PO CETN3 CHN2 COPS3 CRLF3 DNAJA2 GLRX3 HIGD1A HTATIP2 IRX4 MRPL4 NDUFA11 NDUFC1 NDUFS4 NEFM NMD3 PF4V1 PPDPF PPP4C SEMA7A SERPING1 SKP1 SLC4A1AP SLC50A1 SOX10 SULF1 TMEM147 TRIP10 VAX1 VPS29
Column: pnas.2322203121.sd15.xlsx-Sheet1-Unnamed_411

Genes (30): ADAM7 AGPS ATP5F1D CARHSP1 COX5B CPQ CRNN DHH EIF3D FADS1 GABARAP GALE IDH3B IGSF5 MRTO4 NEFL NUP160 PSMC2 RIPK3 SERPIND1 SH2B1 SLC38A4 SPC24 SPR SPTB STUB1 TMEM208 TOMM7 TPX2 TRIP4
Column: pnas.2322203121.sd15.xlsx-Sheet1-Unnamed_412

Genes (31): ADAM8 BLZF1 CCT4 COX6A1 CSF1 DCAF13 DKC1 FBL FBXW11 FKBP2 GOLGA8A GTF3C4 IDH2 MAGOH MRPL14 NDUFA9 NDUFC1 NELL1 NHP2 PHF21A RBP1 SEC62 SFTPD SH2B2 SPATA31F3 SPOCK3 SRD5A2 STMN2 TIMM17A TMEM109 TMEM11
Column: pnas.2322203121.sd15.xlsx-Sheet1-Unnamed_413

Genes (28): ADAM9 ADAMTS5 B4GALT6 BEX4 BUB3 CHCHD3 CSF2 DBI EIF3K FKBP2 GSTP1 MRPL21 MYCBP2 NDUFA8 NEDD4L NEUROD1 PFDN6 PIAS1 PIK3CA PTBP1 SH2B3 SHH SPR SSTR1 TLE5 TM9SF3 VPS29 VPS35
Column: pnas.2322203121.sd15.xlsx-Sheet1-Unnamed_414

Genes (30): ADAMDEC1 ARL6IP1 ATP5F1C BRI3BP CCDC181 CMPK1 CNOT8 COX7A2 CSF3 DEGS1 GCHFR MRPL34 NDUFC1 NEUROD2 PIK3CB PLEKHB2 PRKCSH PTPRT RPL7A SASH1 SEC11A SHH SIAH1 SMARCB1 SRSF7 SSRP1 SSTR2 STUB1 TAB2 UQCRH
Column: pnas.2322203121.sd15.xlsx-Sheet1-Unnamed_415

Genes (29): ABCC8 ADAMTS1 ARPC1B BTBD1 CER1 CIC COX5B DNAJC16 DOHH MADD MIF4GD NEUROG1 NUDT14 PIK3CG PSMB2 PTMS PUF60 RAB6A RNH1 RPL28 SIAH2 SLC11A1 SLC25A1 SNRNP40 SOX21 ST13 TIMM13 TXNL4A WNT16
Column: pnas.2322203121.sd15.xlsx-Sheet1-Unnamed_416

Genes (31): ADAMTS10 CCDC124 CCDC85B CHP1 CTF1 DDX19A DDX23 DPH3 DTYMK FZD10 G3BP1 GRINA HADHA HPCAL4 JPT1 MBD3L1 MKNK1 NEUROG2 OBSL1 PASK PFDN5 PIK3R1 PSMD13 RPL30 SLC7A11 SLIT1 SNRNP27 TACR1 TMEM126A UQCRC1 VAMP8
Column: pnas.2322203121.sd15.xlsx-Sheet1-Unnamed_417

Genes (29): ACTN4 ADAMTS12 ALDH6A1 CDYL COX7B CX3CL1 ECPAS GSE1 IDH3G IKZF3 KHSRP LAMTOR5 M6PR MOB4 MT-ND5 NDUFS5 NEUROG3 PFDN6 PIK3R5 PSMA4 PSMB1 PSMD6 SLIT2 SMAD3 SOX4 TAL1 TPPP3 UQCRQ YWHAG
Column: pnas.2322203121.sd15.xlsx-Sheet1-Unnamed_418

Genes (27): ADAMTS13 AKR7A2 ARL6IP1 ATP5PF AUP1 CXCL10 DHPS DUOX1 HSD17B10 ITM2C MED23 MRPS18A NFIX PGLS PIK3R6 PIP5K1C POLR2F PPM1E PSMB7 SARNP SLIT3 SOX15 TBX1 TMEM238 TXNL1 UBXN1 VPS29
Column: pnas.2322203121.sd15.xlsx-Sheet1-Unnamed_419

Genes (28): ADAMTS14 ANP32E ARPC5L COA3 CXCL12 DUOXA1 EEF1E1 EIF2AK3 ELOC FRAT2 GPR88 ISCA2 LSM2 MRPL13 MTCL1 NDUFS7 NOP2 PKM PMIS2 PRDX5 PRKRA RAB11A SLC25A11 SMAD4 SOX2 TBL1X VASH1 VMP1
Column: pnas.2322203121.sd15.xlsx-Sheet1-Unnamed_420

Genes (30): ADAMTS15 BAG1 BST2 CKB COMMD3 CXCL13 DLST ERH LEPROT LEPROTL1 MAGED1 MRPL18 MRPL30 NKX2-2 NOL12 NUP160 PFN1 PIGL PLAT RAB11A SDHD SLITRK3 SMIM23 SOS1 SPARC TBX2 TMEM184A UQCC2 USE1 USO1
Column: pnas.2322203121.sd15.xlsx-Sheet1-Unnamed_421

Genes (29): ADAMTS16 CXCL14 DCTN3 DLL4 EEF1E1 HNRNPC HPF1 HSPA9 MIEN1 MRPL15 MRPL28 MRPS18C NCAPD3 NKX2-3 PLAU PRMT1 PSMB1 PSMB5 PSMG1 RBP1 SLC44A1 SPN SPRR3 SUCLG1 TBX5 TMEM179B UQCRC2 UQCRH ZNF365
Column: pnas.2322203121.sd15.xlsx-Sheet1-Unnamed_422

Genes (30): ACTR10 ADAMTS17 ANP32B BCAS2 CXCL1 DKK1 DMXL2 DNAJB6 EIF4G2 HADH HES2 ICMT LDHB MALSU1 NARS1 NDUFA8 NKX2-8 PDCD5 PLAUR PRELID1 PSMA5 RAB10 RNASET2 SPON2 SRC TCEA3 TMED10 TMEM59 TOMM5 VBP1
Column: pnas.2322203121.sd15.xlsx-Sheet1-Unnamed_423

Genes (29): ADAMTS18 AP1M2 ATP5MF ATP6V1E2 BAG5 CBX5 COPE COPS5 CXCL2 DRG1 EIF3G EIF3I FEV FMC1 HIGD2A JADE2 KRTCAP2 LSM8 NDUFB7 NKX3-1 PLCG2 PPID RAB24 RPS29 SAP18 SORCS3 SPTA1 SRF TBX3
Column: pnas.2322203121.sd15.xlsx-Sheet1-Unnamed_424

Genes (28): ADAMTS19 ARPP19 ATP6V1G1 BLOC1S6 COX7B CXCL5 CYB5R3 ETHE1 HAUS5 HIBADH HNF1B LGMN MRPL18 NDUFA10 NKX6-1 PDZD2 PFDN6 POLR2E PRDX1 RAD23B SAE1 SPTAN1 STK33 STX16 STXBP1 TET2 UAP1 UQCRH
Column: pnas.2322203121.sd15.xlsx-Sheet1-Unnamed_425

Genes (27): ADAMTS2 ATP5PB CCT8 COLGALT2 CWC15 DCHS2 DHH DNAJC19 ETFA HPRT1 IFT43 LARP1 MRPL45 MRPS18C NKX6-2 PFDN6 PLEK RRM2 SEC22B SLC31A1 SPTB STX10 STXBP3 TFAP2C WBP2 YIF1A ZNF281
Column: pnas.2322203121.sd15.xlsx-Sheet1-Unnamed_426

Genes (27): ADAMTS20 AMN1 CHMP5 CSRP1 DLD EBI3 GTPBP1 MRPL11 NASP NCAPH NDUFV2 NR2F2 NSMCE1 ORC6 PLA2G4B PLCB1 PLG PRPF31 PSMD11 PTBP1 SIDT1 SPTBN1 SYK TMED10 TOMM5 UQCR10 UQCRB
Column: pnas.2322203121.sd15.xlsx-Sheet1-Unnamed_427

Genes (26): ADAMTS3 ASTN2 ATP2B1 CHMP1A DYNLRB1 EGF GDF3 HASPIN JRKL LASP1 MRPS17 NCS1 NOL4 PLLP PPIB PPP1R15A PSMC4 RPS27A SNRPB2 SPTBN2 SYT7 TES THBD TMEM205 TRA2B VDAC1
Column: pnas.2322203121.sd15.xlsx-Sheet1-Unnamed_428

Genes (28): ACOT13 ADAMTS4 ADGRL3 CAPN7 CASZ1 EEF1A1 EGFL6 FAM178B KIF5B LSM2 MRPL28 NDUFA3 NKX2-1 NPAS1 OLA1 OST4 PHB1 PLSCR1 PREPL PSMA1 RTCB SNX3 SPTBN4 SSBP3 STIP1 STX7 TEC TRAPPC1
Column: pnas.2322203121.sd15.xlsx-Sheet1-Unnamed_429

Genes (26): ADAMTS5 CHCHD3 CKS1B COMMD3 COX20 CRADD EGFL7 EIF3I ICAM5 IMPACT KCNH3 KCTD2 NPNT POSTN PUF60 RAB11B RBM39 SLC7A11 SPTBN5 SUSD4 TFPI TGIF1 VCP ZCRB1 ZNRD2 ZWINT
Column: pnas.2322203121.sd15.xlsx-Sheet1-Unnamed_430

Genes (26): ADAMTS6 CAVIN1 CD164 CDK2AP2 EGFL8 EXOSC5 FEZF2 GTF2A2 LSM2 MYDGF NFE2L3 NPR3 NSFL1C OTP PCNA POU5F1 PSMC5 PSMD2 ROMO1 RPL13A SGK3 SYK TFPI2 TLL1 VDAC1 YRDC
Column: pnas.2322203121.sd15.xlsx-Sheet1-Unnamed_431

Genes (27): ADAMTS7 BBOF1 CANX CHCHD1 COMMD1 COMMD3 CRTAC1 CSNK1A1 DDX39B DYNLRB1 EPGN GSPT2 GTF2A2 HEY1 KHDRBS1 NCOR1 NDUFA11 NPTX1 PPARA RAB11A SCAND1 SNRPD1 TGFB1 TGFB2 TLL2 U2AF1L4 ZNF281
Column: pnas.2322203121.sd15.xlsx-Sheet1-Unnamed_432

Genes (26): ADAMTS8 BCL2L14 CDK20 COX17 DDAH1 ENO1 EPO FEZ1 MCOLN3 MRPL24 MRPS15 NPY1R PGD PPARD PSMD6 RABL6 RIPK2 RPL24 SAR1B TCEAL8 TGFB2 TNFRSF11A TOMM5 TOMM7 TSPAN6 WDR18
Column: pnas.2322203121.sd15.xlsx-Sheet1-Unnamed_433

Genes (27): ADAMTS9 AIMP1 ANAPC13 BAG5 CBY1 CDC42EP4 CETN3 DHRS1 EREG FBXL8 GPR137B ID1 MORF4L2 MRPL3 NR2F2 PEX11B PMPCA PRCP PSMC6 SAP18 SSR1 TGFB3 TNFSF11 TUBA1C UQCC2 VPS29 VSIG2
Column: pnas.2322203121.sd15.xlsx-Sheet1-Unnamed_434

Paper: PMC11252802 (part 13 of 16)
